Source: Rummagene, which extracts columns of genes from supplementary tables. Genes are given as human symbols even where the study used another organism, and not in the table's order.

Genes (20): ALB, NOS1, CRP, CTNNB1, ANXA1, PTEN, EDN1, MMP9, CXCL8, SOD1, HIF1A, CAT, IL10, IL6, MPO, SOD2, MMP2, TNF, NOS3, ICAM1
Column: IPHB_61_2184481.nxml--Gene_names
Caption: BC (gene conditions greater than the median), the first 20 proteins are shown in **Table 4**  Topological analysis results by degree—the first 20 proteinsALBCATIL6TNFIL10NOS3CXCL8MMP9ICAM1EDN1HIF1AMMP2SOD2CTNNB1MPOPTENCRPANXA1SOD1NOS1

Paper: PMC10013430
